Source: Rummagene, which extracts columns of genes from supplementary tables. Genes are given as human symbols even where the study used another organism, and not in the table's order.

Genes (27): AURKB BUB1 BUB1B CCNA2 CCNB1 CCNB2 CDC20 CDC25C CDC45 CDC6 CDC7 CDCA5 CDT1 DBF4B DDX11 ESCO2 ESPL1 MAD2L1 MCM5 NDC80 ORC1 PKMYT1 PLK1 PTTG1 SGO1 TRIP13 TTK
Column: 13073_2026_1610_MOESM1_ESM.xlsx-Table_S7B-Unnamed_5

Paper: PMC13023183
